Paper: PMC5620017
Source: Rummagene, which extracts columns of genes from supplementary tables. Genes are given as human symbols even where the study used another organism, and not in the table's order.

Column: NIHMS707556-supplement-5.xlsx-Feuil1-chr10_59_RefSeq_genes
Genes (45): ABRAXAS2, ACADSB, ADAM12, ARMS2, BCCIP, BTBD16, BUB3, C10orf120, C10orf88, C10orf90, CHST15, CLRN3, CPXM2, CTBP2, CUZD1, DHX32, DMBT1, DOCK1, EBF3, EDRF1, EEF1AKMT2, FAM24A, FAM24B, FAM53B, FANK1, FOXI2, GPR26, HMX2, HMX3, HTRA1, IKZF5, INSYN2A, LHPP, MGMT, MKI67, MMP21, NKX1-2, NPS, OAT, PLEKHA1, PSTK, PTPRE, TACC2, UROS, ZRANB1
